Paper: PMC7862249
Source: Rummagene, which extracts columns of genes from supplementary tables. Genes are given as human symbols even where the study used another organism, and not in the table's order.

Column: 41418_2020_Article_706.nxml--Unnamed_0
Caption: mechanisms is a hallmark of aging and negatively impacts neuronal health in neurodegenerative disease [**1**]  Ubiquitin-signalling genes associated with neurodegenerative diseaseUbiquitin LigasesHACE1HRD1Nedd4PRKN (PARK2)RNF182TRAF6TTC3DUBsLOF mutationUSP9XUSP9YAutophagy receptorsp62/SQSTM1Other ubiquitin signalling genesFBXO7LRSAM1PINK1TBK1UBBUBQLN1UBQLN2VCP
Genes (15): VCP, UBB, PINK1, RNF182, TTC3, UBQLN1, HACE1, TBK1, USP9Y, FBXO7, LRSAM1, SYVN1, TRAF6, USP9X, UBQLN2
